Paper: PMC10588245
Source: Rummagene, which extracts columns of genes from supplementary tables. Genes are given as human symbols even where the study used another organism, and not in the table's order.

Column: 12964_2023_Article_1331.nxml--Unnamed_0
Caption: were designed and synthesized by Sangon Biotech (Shanghai, China) and are listed in Table **1**  mRNA primer sequencesISG15Rab27bUBA7UBE2L6HERC6STAT1STAT2IRF9β-actin
Genes (7): HERC6, IRF9, ISG15, STAT1, STAT2, UBA7, UBE2L6
